Gene lists read by software from the paper's tables and supplementary files (Rummagene). Names were converted to human gene symbols, whatever the organism studied; row order is not kept.

Genes (5): HRAS, ROM1, SPTBN2, TYR, WT1
Column: media-1.pdf-46-PPP1CA
Caption: applied to study high-quality autosomal exome sequence variants as previously described(39, 41) using Hail-0.2 (**Supplementary Note 1**)

Genes (528): ABCD4, ABHD2, ABLIM3, ACHE, ACOT2, ACOT6, ACOXL, ACTG1, ACTL6B, ADAMTS18, ADAMTSL4, ADGRL2, AFAP1L1, AFG1L, AGFG2, AIPL1, AK5, ALDH6A1, ANAPC10, ANKS1A, AREL1, ARHGAP10, ARHGAP22, ARHGAP27, ARHGAP28, ARHGAP33, ARID1A, ARL11, ARL16, ARL17A, ARL17B, ARMC2, ARMS2, ARNT, ARPP19, ARRDC1, ASB1, ASPM, ATAD2B, ATG16L1, ATOH7, ATP4B, ATP5MJ, AZGP1, BBC3, BBOF1, BCL2L11, BCL2L13, BICRAL, BID, BLOC1S1, BLTP3A, C12orf57, C14orf39, C2, CAMK2N2, CAPZA1, CASTOR1, CASZ1, CATSPER4, CCBE1, CCDC137, CCDC148, CCDC157, CCDC38, CCDC77, CCDC86, CCDC9, CCNH, CCR3, CCR5, CCR9, CD63, CDC42BPA, CDCP1, CDHR1, CDHR5, CDK2, CEP128, CEP192, CEP57L1, CEP97, CFAP299, CFB, CFH, CFHR1, CFHR2, CFHR3, CFHR4, CFHR5, CHD7, CHRND, CHSY1, CLVS1, CNKSR1, COA8, COBL, COG5, COL14A1, COL4A3, COL6A1, COQ6, COQ8A, CPLX4, CPXM2, CRB1, CRHR1, CRX, CTSS, CUX1, DAAM1, DAG1, DCAF5, DEAF1, DENND1A, DEPTOR, DGKA, DGKD, DLL4, DLST, DNA2, DNAJB4, DNAJC14, DNAL1, DNM2, DPF3, DRD4, DSCAM, DSCAML1, DSCC1, DST, DUOX1, DYNC1I2, DYRK1A, DYRK1B, DYSF, ECE2, ECM1, EFCAB12, EHMT1, EHMT2, EIF3E, ELP4, EMC2, ENPP6, ENTPD5, EPCIP, EPO, EPS8L2, ERBB3, ERP44, ESRRG, ESYT1, EXD2, EYA2, F13B, FAAP100, FAM124A, FAM161B, FAM228B, FBL, FBXO24, FCF1, FIP1L1, FKBP1B, FLT1, FNIP2, FOXO3, FOXO6, FOXP1, FRMD4B, FSCN2, FUBP1, FYCO1, GALNT16, GCNT1, GDF11, GDPD4, GET4, GGCX, GIGYF1, GINM1, GINS2, GLCCI1, GMDS, GNB2, GNB3, GOLPH3L, GPC2, GPR135, GPR15LG, GRB10, GRHL1, GRK1, GRM5, GRP, GSE1, HAT1, HEATR4, HECTD4, HERC2, HGS, HHIP, HIBADH, HIP1, HLA-DQA1, HNRNPH3, HORMAD1, HORMAD2, HSF2BP, HTR1D, HTRA1, IFT122, IFT54, IKZF4, ILF3, ILRUN, IMPG1, IMPG2, INAFM1, INSM2, INTS6, INVS, IRAK1BP1, IRF7, ISCA2, ITGA7, JAG1, KANSL1, KATNA1, KATNAL1, KCNJ11, KCNQ1, KCNT2, KDM1A, KDM5A, KDM5B, KLC1, KLHDC8A, KLHL29, LACTBL1, LAMTOR4, LARGE1, LARS2, LATS1, LIF, LIMD1, LIN52, LMAN1, LMNB1, LRCH4, LRIT1, LRIT2, LRP11, LRP2, LRRC37A, LRRC37A2, LTBP2, LTF, LUZP1, MAGI1, MAP1B, MAPKAPK5, MAPT, MAT2A, MCL1, MCM7, MEAK7, MEF2C, MEPCE, METAP1D, MFHAS1, MFSD2B, MIDEAS, MLH3, MMP19, MN1, MNAT1, MOSPD3, MOV10, MREG, MRPL12, MRPS21, MRPS27, MSH6, MTMR3, MYEOV, MYO5A, MYPN, MYT1, NAA25, NCR3LG1, NEK9, NELFE, NFIA, NMNAT2, NOX4, NPC2, NPLOC4, NSF, NTN4, NUAK2, NUCB2, NUMB, NUP43, NXPE3, NYAP1, OCA2, ONECUT1, ORMDL2, OSM, OTUD4, PAPLN, PAX6, PBLD, PCBP3, PCMT1, PCNP, PCOLCE, PDE6G, PDGFB, PDGFRA, PFN4, PHIP, PHRF1, PIK3C2A, PILRA, PILRB, PKD1L1, PLEKHA1, PLEKHA6, PLEKHA7, PLEKHM1, PMEL, PNMA1, POM121C, POP7, PPP1R13B, PPP1R21, PPP1R35, PRDM1, PROSER3, PROX1, PROX2, PRPF3, PRSS35, PRSS56, PRUNE1, PSEN2, PTCD2, PTGR2, PTPN11, PTPN6, PVRIG, PYM1, QTRT1, RAB5B, RAD51B, RAD52, RAET1E, RAET1G, RAI1, RALGAPA1, RARB, RASA1, RASGEF1B, RASGRF1, RASGRF2, RAX, RAX2, RBM25, RBM8A, RBMS3, RCBTB1, RD3L, RDH10, RDH5, RFC5, RGR, RHO, RHOBTB1, RIMS2, RLBP1, RNF215, RNF41, ROBO2, RORB, RPH3A, RPL24, RPL6, RPL7, RPP21, RPRD2, RPS13, RPS26, RPS6KL1, RREB1, RRP1B, RSPH14, RSPO2, RSU1, RUFY2, SACM1L, SAE1, SAG, SARNP, SCT, SEH1L, SENP7, SERPINE3, SESN1, SETDB1, SF3A1, SF3B6, SHF, SHH, SIX1, SIX4, SIX6, SKIC2, SLC15A3, SLC16A1, SLC25A10, SLC25A12, SLC25A16, SLC28A2, SLC38A6, SLC44A2, SLC6A13, SLC6A20, SLIT1, SLX4IP, SMOC1, SNAP91, SNRPC, SNRPF, SNX3, SPACDR, SPDYE3, SPMIP2, SPPL2C, SPRYD7, SPTBN1, ST7L, STAG3, STH, STK39, STON1, STON1-GTF2A1L, STOX2, STX17, SUN1, SUOX, SYN3, SYNDIG1L, TAF11, TANC2, TARS2, TBC1D10A, TDRD9, TEAD3, TET1, TEX10, TEX46, TFR2, TIPARP, TJP2, TMEM116, TMEM161B, TMEM238, TMEM255B, TMEM63C, TMEM74, TMT1B, TNRC6A, TOM1L2, TP53I3, TP53INP1, TRAFD1, TRAPPC14, TRHDE, TRIM10, TRIM15, TRIM26, TRIM29, TRIM39-RPP21, TRIM4, TRIM49, TRIM77, TRMT10C, TRPM1, TSC22D2, TSC22D4, TSPAN10, TULP1, TYR, TYRP1, UBE2H, UBTD1, UBXN2A, UMAD1, UNC5C, VAMP5, VAMP8, VRTN, VSX2, VWA5B2, WDCP, WDR72, WNK1, WNT2B, WNT3, WNT7B, WSB2, YLPM1, ZAN, ZBTB11, ZBTB41, ZC3H4, ZCWPW1, ZFYVE21, ZIC5, ZKSCAN1, ZNF281, ZNF410, ZNF593, ZNF638, ZP1
Column: media-2.xlsx-S_Table6-Unnamed_4
Caption: were found to have significant association with the retinal layer thicknesses as observed in **Supplementary Table 2**

Genes (311): ABHD2, ABLIM3, ACOT2, ACOX1, ACTG1, ADAMTS18, ADCY1, ADD2, ADIPOR2, AGR2, AIPL1, AKT1, AKT2, ALDH1A3, ANK3, APOC3, ARHGAP11B, ARHGAP22, ARNT, ARPC5, ATOH7, ATOSA, ATXN7, BASP1, BBC3, BCL2L11, BID, BLNK, BMF, BMP3, C1orf54, C2, C6orf136, CASP3, CCBE1, CCND1, CCNH, CDHR1, CDK2, CDKN2A, CFAP299, CFB, CFH, CHD7, CITED4, COBL, COL15A1, COL18A1, COL4A3, COL9A2, COX7A1, COX7A2, COX7C, CPSF3, CPXM2, CRB1, CRB2, CRX, CSTB, CTHRC1, CYBRD1, CYTIP, DAAM1, DDB1, DEPTOR, DGKD, DISP1, DLG4, DLX2, DPF3, DSCAM, DSCC1, DST, DYRK1A, DYRK1B, EBF1, EIF2B2, EIF2B5, EIF5, ENPP2, ENTPD5, EOMES, ERCC4, ERCC6, ESRP1, ESRRB, ESRRG, EVA1C, F10, F13A1, FAM110C, FAN1, FGF19, FGF9, FLT1, FNIP2, FOS, FOXO3, FOXP1, GABRG3, GIPC2, GJD2, GLCCI1, GMDS, GNB3, GNB5, GPR171, GPR3, GRB10, GSE1, HDAC4, HDAC5, HECTD4, HERC2, HHIP, HIBADH, HIF1A, HIP1, HLA-DQA1, HPS4, HRAS, HS2ST1, HTRA1, HUS1, ICAM2, ID3, IGF2, IL5RA, IL6ST, IMPG1, IMPG2, INF2, INSM2, INTS6, INVS, IRX4, ITGA6, JAG1, KATNAL1, KDM5B, KIF21B, KLHL29, LAMA1, LAMB1, LAMB2, LAMC2, LATS1, LGR5, LIF, LMNB1, LOXL4, LRP2, LSM3, LTBP2, MAF, MAGI1, MAP1B, MAPT, MCM7, MEF2C, MEIS1, MITF, MREG, MSH6, MSRA, MTOR, MYO5A, MYO7A, MYPN, NCAPD2, NCOA1, NFIA, NKAIN4, NLK, NOSTRIN, NOX4, NR2E1, NTN4, NUAK2, NUMB, OCA2, ODF2L, ONECUT1, PACSIN1, PAN3, PATL2, PAX6, PCBP3, PCOLCE, PCSK5, PDE6G, PDGFB, PDGFRA, PDGFRB, PEX14, PEX5, PGF, PIK3C2A, PIK3R1, PLEKHA7, PLOD3, PMAIP1, PMEL, POLH, PPARA, PPM1A, PRDM1, PRMT9, PROX1, PRPH2, PRSS35, PSEN1, PSEN2, PSMB8, PTGFR, PTPN2, PTPRC, QKI, RARB, RASA1, RASGRF1, RAX, RBM26, RDH10, RDH5, RFC5, RHO, RIMS2, RLBP1, ROBO1, ROBO2, RORB, RPS27A, RPS6KA1, RREB1, RRN3, RSPO2, RTN1, RTN4, SAG, SEC61B, SETDB2, SF3B6, SH3BGRL2, SH3TC2, SHH, SIRT1, SIX1, SLC16A1, SLC25A12, SLC6A13, SLC6A20, SLTM, SMARCA4, SMARCB1, SMO, SMOC1, SNAP91, SNRPC, SNRPE, SNRPF, SOX4, SOX6, SPTBN1, STAM, STK39, SUN1, SYDE2, TACO1, TEX2, TGFBR1, THBS4, THRB, TIMP3, TIPARP, TJP2, TMEM248, TMTC1, TNKS, TNRC6A, TNS1, TNS3, TOM1L2, TRAF2, TRMT61A, TRPM1, TSHR, TSPAN15, TTC28, TULP1, TYR, TYRP1, UBE2S, UNC5C, USP10, USP2, VAMP8, WDR72, WNK1, WNT7B, WWC2, ZBTB7A, ZCWPW2, ZEB2, ZFP36L1, ZIC5, ZMYND8, ZNF462, ZNF501, ZNF680, ZNHIT1
Column: media-2.xlsx-S_Table6-Unnamed_23
Caption: were found to have significant association with the retinal layer thicknesses as observed in **Supplementary Table 2**

Genes (179): ABLIM1, ACTA1, ACTB, ACTC1, ACTG1, ACTG2, ACTN1, ADCY6, ADCY7, ADCY8, AGO2, AKT1, ANGPT2, APC, APP, BAG6, BASP1, BAX, BBS4, BCL2, BCL2L11, BCR, BMF, BMP2K, BMP4, BRAF, C2, C3, C5, CADM1, CASP3, CAV1, CDH23, CDH4, CDK2, CDKN1A, CDKN1B, CHD7, COL18A1, COMT, CPXM2, CREBBP, CRX, CTHRC1, CTNNB1, DAB2, DCT, DLC1, DLG2, DNMT3A, DSCAML1, DST, EEF1A1, EGFR, EIF2B3, EIF2B4, ELN, EP300, ESRRG, FBN1, FGF1, FGF23, FGF9, FGFR1, FLT1, FNIP2, FOXC2, FOXO1, GADD45G, GAS1, GJB4, GLI3, GNAI2, GNAT1, GPC6, GRB10, GSK3B, H1-2, HDAC1, HDAC2, HES1, HIPK1, HMGA2, HMGB2, HMOX1, HRAS, HSP90AA1, HSPA4, IFITM1, IFNG, IGF1, IL2, INSR, JAG1, LDLR, LEF1, LGALS1, LRP6, LYN, MAF, MAP2, MAPT, MEF2A, MEF2C, MITF, MLST8, MSI2, NCAM1, NEUROD1, NR2E1, NR2F2, NTRK2, OCA2, OGA, OSR1, PACSIN1, PAX2, PAX6, PBX1, PCDHGA1, PDE6G, PDGFRB, PIK3R1, PIK3R3, PKIB, PMEL, PML, PPARGC1A, PPP1CA, PRDM1, PRKAA2, PRKDC, PROX1, PRPH2, QKI, RARG, RB1, RDH10, RELN, RFC3, RHO, RORB, RP1, RPA2, RUNX2, SATB2, SCARB1, SIRT1, SLC11A1, SLC4A4, SLC6A18, SLC6A19, SMAD1, SMAD3, SMARCA4, SMPD3, SNRPD1, SNRPE, SOS1, SOX11, SPTA1, SPTAN1, SPTBN1, STK39, SUMO1, TBX1, TCF4, TERF1, THRB, TP53, TPM1, TRIM2, TYR, UBC, VCP, VLDLR, XRCC5, YWHAZ, ZEB1
Column: media-2.xlsx-S_Table6-Unnamed_25
Caption: were found to have significant association with the retinal layer thicknesses as observed in **Supplementary Table 2**

Genes (162): ABHD2, ABLIM3, ACOXL, ADAMTS18, ADGRL2, AIPL1, ANAPC10, ARHGAP10, ARHGAP22, ARHGAP28, ARMS2, ATAD2B, BCL2L11, BCL2L13, BICRAL, C2, CASZ1, CATSPER4, CCBE1, CCDC148, CCDC9, CDC42BPA, CDHR5, CEP128, CFAP299, CFH, CHD7, CHSY1, CLVS1, COBL, COG5, COL4A3, CPLX4, CPXM2, CRX, CUX1, DAAM1, DCAF5, DENND1A, DEPTOR, DNAJB4, DSCAM, DSCAML1, DST, DYRK1A, ECE2, ERP44, ESRRG, FAM161B, FLT1, FOXO3, FOXP1, FRMD4B, GCNT1, GDPD4, GMDS, GRB10, GRHL1, GRK1, GSE1, HAT1, HEATR4, HERC2, HIBADH, IFT54, ILF3, IMPG1, IMPG2, IRAK1BP1, KDM1A, KLHDC8A, LIN52, LRIT2, LRP2, MAGI1, MAP1B, MAT2A, MCL1, MEAK7, MEF2C, MIDEAS, MN1, MOSPD3, MREG, MTMR3, MYO5A, MYT1, NFIA, NMNAT2, ONECUT1, PAX6, PCBP3, PCMT1, PIK3C2A, PKD1L1, PLEKHA6, PRSS56, RAD51B, RALGAPA1, RASGEF1B, RASGRF1, RASGRF2, RAX, RAX2, RBMS3, RCBTB1, RD3L, RDH10, RDH5, RGR, RHO, RHOBTB1, RIMS2, ROBO2, RORB, RPH3A, RREB1, RRP1B, RSU1, SAG, SEH1L, SESN1, SHF, SLC6A13, SLC6A20, SLIT1, SLX4IP, SMOC1, SNAP91, SPTBN1, ST7L, STK39, STON1, STOX2, SUN1, SYN3, TARS2, TDRD9, TET1, TJP2, TMEM63C, TNRC6A, TOM1L2, TP53INP1, TRIM29, TRPM1, TSPAN10, TULP1, TYR, UBE2H, UBTD1, UMAD1, VSX2, WDR72, WNK1, WNT7B, WSB2, YLPM1, ZBTB41, ZCWPW1, ZIC5, ZP1
Column: media-2.xlsx-S_Table7-Unnamed_8
Caption: were found to have significant association with the retinal layer thicknesses as observed in **Supplementary Table 2**

Genes (215): ABHD2, ACOX1, ACTG1, ADAMTS18, ADCY1, ADD2, AIPL1, AKT1, AKT2, ALDH1A3, ANK3, APOC3, ARHGAP11B, ARNT, ARPC5, ATOSA, ATXN7, BASP1, BBC3, BCL2L11, BID, BLNK, BMF, BMP3, C1orf54, C6orf136, CCND1, CDHR1, CDKN2A, CFAP299, CFH, CHD7, COBL, COL18A1, COL4A3, COL9A2, COX7A1, COX7A2, CPSF3, CPXM2, CRB2, CRX, CSTB, CTHRC1, CYBRD1, CYTIP, DAAM1, DDB1, DGKD, DISP1, DSCAM, DSCC1, DST, DYRK1A, EBF1, EIF2B5, EOMES, ERCC6, ESRP1, ESRRB, ESRRG, EVA1C, F10, F13A1, FAM110C, FGF9, FLT1, FNIP2, FOS, FOXP1, GJD2, GLCCI1, GMDS, GNB5, GPR171, GRB10, GSE1, HDAC4, HECTD4, HHIP, HIBADH, HIP1, HLA-DQA1, HPS4, HRAS, HTRA1, HUS1, ID3, IL5RA, IL6ST, IMPG2, INSM2, INTS6, INVS, IRX4, JAG1, KATNAL1, KDM5B, KIF21B, LAMA1, LAMB1, LAMC2, LATS1, LIF, LMNB1, LOXL4, LRP2, LSM3, MAF, MAGI1, MAP1B, MAPT, MEF2C, MEIS1, MITF, MREG, MSH6, MSRA, MYO5A, MYO7A, NCOA1, NFIA, NKAIN4, NLK, NOSTRIN, NR2E1, NTN4, NUAK2, NUMB, OCA2, PACSIN1, PATL2, PAX6, PCOLCE, PCSK5, PDGFB, PDGFRA, PEX14, PIK3R1, POLH, PPARA, PRDM1, PRMT9, PROX1, PRPH2, PRSS35, PSEN1, PSEN2, PTGFR, PTPN2, QKI, RARB, RASA1, RASGRF1, RAX, RDH10, RDH5, RFC5, RHO, RLBP1, ROBO2, RORB, RPS27A, RPS6KA1, RREB1, RRN3, RSPO2, RTN1, SAG, SETDB2, SH3BGRL2, SH3TC2, SHH, SIRT1, SLC16A1, SLC6A13, SLC6A20, SMARCA4, SMARCB1, SMO, SMOC1, SNRPE, SOX4, SOX6, SPTBN1, STAM, SUN1, SYDE2, TACO1, THBS4, THRB, TIMP3, TIPARP, TJP2, TNRC6A, TNS1, TOM1L2, TSHR, TTC28, TULP1, TYR, TYRP1, USP10, USP2, VAMP8, WDR72, WNK1, WWC2, ZBTB7A, ZCWPW2, ZEB2, ZFP36L1, ZIC5, ZNF462, ZNHIT1
Column: media-2.xlsx-S_Table7-Unnamed_18
Caption: were found to have significant association with the retinal layer thicknesses as observed in **Supplementary Table 2**

Genes (131): ABLIM1, ACTA1, ACTB, ACTG1, ACTG2, ACTN1, ADCY7, ADCY8, AKT1, ANGPT2, APP, BASP1, BAX, BBS4, BCL2, BCL2L11, BCR, BMF, BMP2K, BMP4, BRAF, C2, C3, CADM1, CAV1, CDH4, CDKN1A, CDKN1B, CHD7, COL18A1, COMT, CPXM2, CREBBP, CRX, CTNNB1, DCT, DST, EGFR, EIF2B3, EIF2B4, ELN, EP300, ESRRG, FGF23, FGF9, FGFR1, FLT1, FOXC2, GADD45G, GJB4, GLI3, GNAI2, GNAT1, GPC6, GSK3B, H1-2, HDAC1, HDAC2, HES1, HIPK1, HMGA2, HMOX1, HRAS, HSPA4, IL2, JAG1, LDLR, LEF1, LGALS1, LYN, MAF, MAP2, MAPT, MEF2A, MEF2C, MITF, NCAM1, NEUROD1, NR2E1, NR2F2, NTRK2, OCA2, OGA, OSR1, PACSIN1, PAX6, PBX1, PDGFRB, PIK3R3, PML, PPARGC1A, PPP1CA, PRDM1, PRKDC, PROX1, PRPH2, QKI, RB1, RDH10, RFC3, RHO, RORB, RPA2, RUNX2, SATB2, SCARB1, SIRT1, SLC11A1, SLC6A19, SMAD1, SMAD3, SMARCA4, SNRPD1, SNRPE, SOS1, SOX11, SPTA1, SPTAN1, SPTBN1, SUMO1, TBX1, TCF4, THRB, TP53, TRIM2, TYR, UBC, VCP, VLDLR, XRCC5, ZEB1
Column: media-2.xlsx-S_Table7-Unnamed_20
Caption: were found to have significant association with the retinal layer thicknesses as observed in **Supplementary Table 2**

Genes (156): ABHD2, ABLIM3, ACOXL, ADAMTS18, ADGRL2, AIPL1, ARHGAP10, ARHGAP22, ARHGAP28, ARMS2, ATAD2B, BCL2L11, BCL2L13, BICRAL, C2, CASZ1, CATSPER4, CCBE1, CCDC148, CCDC9, CDC42BPA, CDHR5, CEP128, CFAP299, CFH, CHD7, CHSY1, CLVS1, COBL, COG5, COL4A3, CPLX4, CPXM2, CRX, CUX1, DAAM1, DCAF5, DENND1A, DEPTOR, DNAJB4, DSCAM, DSCAML1, DST, DYRK1A, ECE2, ERP44, ESRRG, FAM161B, FLT1, FOXO3, FOXP1, FRMD4B, GDPD4, GMDS, GRB10, GRHL1, GRK1, GSE1, HAT1, HEATR4, HERC2, HIBADH, IFT54, ILF3, IMPG1, IMPG2, IRAK1BP1, KDM1A, KLHDC8A, LIN52, LRIT2, LRP2, MAGI1, MAP1B, MAT2A, MCL1, MEAK7, MEF2C, MIDEAS, MN1, MOSPD3, MREG, MTMR3, MYO5A, MYT1, NMNAT2, ONECUT1, PAX6, PCBP3, PCMT1, PIK3C2A, PKD1L1, PLEKHA6, PRSS56, RAD51B, RALGAPA1, RASGRF2, RAX, RAX2, RBMS3, RCBTB1, RD3L, RDH10, RDH5, RGR, RHO, RHOBTB1, RIMS2, ROBO2, RORB, RPH3A, RREB1, RRP1B, RSU1, SAG, SEH1L, SESN1, SHF, SLC6A13, SLC6A20, SLIT1, SLX4IP, SNAP91, SPTBN1, ST7L, STK39, STON1, STOX2, SUN1, SYN3, TARS2, TDRD9, TET1, TJP2, TMEM63C, TNRC6A, TOM1L2, TP53INP1, TRIM29, TRPM1, TSPAN10, TULP1, TYR, UBE2H, UBTD1, UMAD1, VSX2, WDR72, WNK1, WNT7B, WSB2, YLPM1, ZBTB41, ZCWPW1, ZIC5, ZP1
Column: media-2.xlsx-S_Table9-Unnamed_5
Caption: were found to have significant association with the retinal layer thicknesses as observed in **Supplementary Table 2**

Genes (598): ABAT, ABCA1, ABCC9, ABI3BP, ABL1, ABLIM1, ACTA1, ACTB, ACTC1, ACTG1, ACTG2, ACTN1, ACTN2, ACTN4, ADAM12, ADAM8, ADAMTS1, ADAMTS18, ADCY1, ADCY5, ADCY6, ADCY7, ADCY8, ADCY9, AGO2, AGRN, AIPL1, AKR1C3, AKT1, AKT2, ALDH1A3, ALKBH1, ALPL, AMFR, ANGPT1, ANGPT2, ANK1, AP2B1, APC, APOA1, APOC3, APOE, APP, ARHGAP22, ARHGAP42, ARRB1, ASIP, ATM, ATP5MG, AXIN1, B4GALT1, BAD, BAG6, BAK1, BASP1, BAX, BBC3, BBS4, BCL11B, BCL2, BCL2L1, BCL2L11, BCL6, BCL7A, BCR, BICC1, BLM, BMF, BMP2K, BMP4, BMP7, BNIP3, BRAF, BRCA1, BTRC, C1QA, C2, C3, C4B, C5, C7, CA1, CA2, CABP4, CACNA1A, CADM1, CALD1, CAMK1, CASP3, CAV1, CBL, CCNB1, CCND1, CCR6, CCSER1, CD36, CDC42, CDH2, CDH23, CDH4, CDK2, CDK5, CDKN1A, CDKN1B, CDKN1C, CDKN2A, CELF1, CELF2, CFH, CFI, CHD7, CHRD, CITED2, CKS2, CLASP1, CLN3, CLU, CMKLR1, CNGB1, COBLL1, COL15A1, COL18A1, COL1A2, COL2A1, COL4A3, COLEC12, CP, CPSF4, CPXM2, CREBBP, CRHR1, CRX, CSRP2, CSTB, CTBP1, CTHRC1, CTNNB1, CXCL12, CYBA, CYP19A1, CYP1B1, CYTL1, DAB2, DCC, DCT, DLC1, DLG1, DLG2, DLG4, DLG5, DLX2, DLX5, DNM1, DNM2, DNMT3A, DPF3, DRD1, DRD2, DRD3, DSCAM, DSCAML1, DST, DYRK1A, DYRK1B, E2F1, EBF1, EDN1, EDNRB, EEF1A1, EGFR, EHD1, EIF2B2, EIF2B3, EIF2B4, EIF3M, ELN, ELOB, ELOC, EN1, ENO3, EP300, EPS8, ERBB4, ESR1, ESRRG, FABP1, FABP5, FAF1, FAM107A, FAM162B, FBLN2, FBLN5, FBN1, FCER1A, FGA, FGD4, FGF1, FGF23, FGF8, FGF9, FGFR1, FGFR2, FGFR3, FLT1, FNIP2, FOSB, FOXC2, FOXO3, FOXP1, FOXP2, FOXP4, FSTL1, FURIN, FXYD3, FYB1, FYN, GAB2, GAD2, GADD45G, GAS1, GLG1, GLI3, GNAI2, GNAS, GNAT1, GNB3, GNB5, GNG7, GPC6, GPNMB, GRB10, GRB2, GRIA1, GRIK2, GRIN2A, GRM3, GSK3A, GSK3B, GSN, GUCY1A1, GZMA, H1-2, H2AC6, HDAC1, HDAC2, HDAC4, HDAC5, HES1, HHIP, HIPK1, HIPK2, HLA-DQA1, HLA-DQB1, HMGA2, HMGB1, HMGB2, HMOX1, HNF4A, HOMER2, HOXA5, HOXC9, HPS4, HRAS, HSP90AA1, HSPA1A, HSPA1B, HSPA2, HSPA4, HSPD1, HSPG2, HTT, ID1, ID2, IDI1, IFI27, IFNG, IGF1, IGF1R, IGF2, IGF2R, IGFBP5, IKBKB, IL1R1, IL2, INHBA, INSR, ITGB3, ITSN1, JAG1, KCNE4, KCNJ6, KCNMA1, KDM5B, KDR, KIF19, KIFC3, KIRREL1, KIT, LAMA1, LAMA3, LAMA5, LAMB1, LAMB2, LAMC2, LATS2, LCAT, LDLR, LEF1, LGALS1, LGI4, LGR4, LGR5, LIG4, LIPG, LMNA, LMO2, LMX1A, LPIN3, LRP2, LRP5, LRP6, LTBP1, LUM, LYN, MAF, MAFB, MAP1B, MAP2, MAPT, MDM2, MED1, MEF2A, MEF2C, MFAP2, MFAP4, MGLL, MITF, MLST8, MMP14, MRE11, MREG, MSI2, MSX1, MT1X, MT2A, MTOR, MYH10, MYH9, MYO5A, NCAM1, NCF2, NCOA6, NCOR2, NCR1, NDFIP1, NEUROD1, NF2, NFAT5, NFIB, NFS1, NMNAT3, NOS3, NOTCH1, NOTCH2, NPLOC4, NR2E1, NR2F1, NR2F2, NR3C1, NR4A2, NRP1, NTN1, NTN4, OCA2, OGA, OPTN, OTX2, PACSIN1, PARD3, PAX2, PAX3, PAX6, PBX1, PBX3, PCDH15, PCDHGA1, PCDHGA10, PCNA, PCP4, PDE6B, PDE6G, PDGFB, PDGFRA, PDGFRB, PDIA2, PDK2, PDLIM1, PDPK1, PDZD2, PIAS1, PICK1, PIK3C2A, PIK3C3, PIK3R1, PIK3R2, PIK3R3, PKIB, PLTP, PMEL, POLD1, POSTN, PPARA, PPARG, PPARGC1A, PPP1CA, PPP1CC, PPP2R1A, PRDM1, PRDM16, PRKAA2, PRKDC, PRKG1, PROM1, PROX1, PRPH2, PSAP, PSEN1, PSEN2, PSMD2, PTEN, PTGDS, PTGS1, PTGS2, PTK2, PTPN13, PTPRS, PXN, RAB11FIP1, RAB27A, RAC1, RAC2, RAD23B, RAMP1, RAPGEF2, RARA, RARG, RAX, RB1, RDH10, RDH5, RELA, RELN, RFC1, RFC3, RFC4, RFC5, RGS6, RHO, RHOA, RICTOR, RLBP1, RNF43, ROM1, RORB, RP1, RPA1, RPA2, RPL8, RPS27A, RPS6, RPS6KB1, RSPO2, RUNX2, RXRA, SATB2, SCARB1, SCRIB, SDC4, SEL1L3, SEMA3A, SEMA3C, SEMA3D, SERPINH1, SHH, SIN3A, SIRT1, SLC11A1, SLC24A4, SLC2A1, SLC2A4, SLC39A8, SLC45A2, SLC4A4, SLC6A19, SLC7A5, SLC7A8, SLIT2, SMAD1, SMAD3, SMAD6, SMARCA4, SMOC1, SNAI1, SNRPD1, SNRPE, SOD1, SOS1, SOX11, SOX2, SOX4, SOX6, SOX7, SOX8, SOX9, SPARC, SPTA1, SPTAN1, SPTB, SPTBN1, SPTBN2, SPTBN4, SRC, SRF, ST13, STK11, STK39, SULF1, SULF2, SUMO1, SVIL, SYDE2, SYNE2, SYNJ1, SYVN1, TAF4B, TAF6, TBC1D4, TBX1, TCF3, TCF4, TCF7L2, TERF1, TGFB1, TGFB3, TGFBI, THBS1, THRA, THRB, TIMP3, TLE1, TMEM108, TMEM119, TNC, TNFRSF13B, TNFSF11, TNK2, TNRC6B, TNS3, TP53, TPM1, TRAF2, TRAF3, TRAF5, TRAF6, TRIM2, TRPV4, TSC22D1, TSHZ2, TSPAN8, TTN, TUBB2B, TUBB6, TULP1, TWIST1, TYR, TYRP1, UBA52, UBC, UBE2B, UBE2I, UBE2V1, UGT2B11, UNC5C, VCL, VCP, VEGFA, VLDLR, WNT5A, WT1, XRCC5, XRCC6, YWHAZ, ZBTB20, ZEB1, ZEB2, ZFPM1, ZIC2, ZIC5
Column: media-2.xlsx-S_Table11-Unnamed_9
Caption: were found to have significant association with the retinal layer thicknesses as observed in **Supplementary Table 2**

Paper: PMC10246137
